Source: Rummagene, which extracts columns of genes from supplementary tables. Genes are given as human symbols even where the study used another organism, and not in the table's order.

Genes (9): ATF6 DYNLT5 JAML LAMA1 LCT MTERF4 PCDHGC5 PER3 PLCB3
Column: 41431_2019_Article_563.nxml--Gene
Caption: phase, 199 of which were successfully genotyped in the first validation cohort consisting of **3**  Rs number, gene name, chromosome, discovery study and P value of the SNPs validated in Bio-NMD and CINRG cohortsTCTEX1D1LAMA1PCDHGC5ATF6LCTMTERFD2AMICA1PER3PLCB3

Paper: PMC7253478
